Paper: PMC13660098
Gene lists read by software from the paper's tables and supplementary files (Rummagene). Names were converted to human gene symbols, whatever the organism studied; row order is not kept.

Column: 13073_2026_1708_MOESM1_ESM.docx-7-Unnamed_0
Genes (9): IL10, IL17A, IL2, IL18, IL22, IL4, IL27, IL13, IL6
